Gene lists read by software from the paper's tables and supplementary files (Rummagene). Names were converted to human gene symbols, whatever the organism studied; row order is not kept.

Genes (5): GAPDH, ABCB1, AKT1, ABCC1, ABCG2
Column: NIHMS2121562-supplement-Supplemental_Figures_and_Table.docx-0-Gene

Paper: PMC12614213
